Paper: PMC13810897
Gene lists read by software from the paper's tables and supplementary files (Rummagene). Names were converted to human gene symbols, whatever the organism studied; row order is not kept.

Column: 40359_2026_5321_MOESM5_ESM.xlsx-risk_of_bias-Unnamed_1
Genes (5): ACKR2, CENPX, DIO2, MAB21L3, UBA7
